Paper: PMC8095350
Source: Rummagene, which extracts columns of genes from supplementary tables. Genes are given as human symbols even where the study used another organism, and not in the table's order.

Column: DataSheet2.docx-1-DRD1
Caption: Click here for additional data file
Genes (38): ADH1B ADRB1 CA12 CHRM1 CHRM3 CHRM4 CTSG CYP2C19 CYP2D6 DPP7 DYRK1B F2 FLT3 GABRB3 GLRA1 GSK3B HDAC1 KCNA5 MAOB MDM2 NCOA2 NOS2 NOS3 PLA2G2A PLA2G2C POLB PREP PTPN1 PTPN6 REN RGS4 RGS8 S1PR3 SCN5A SLC6A3 TBXAS1 TRPV3 TYMS

Column: DataSheet2.docx-1-CES2
Caption: Click here for additional data file
Genes (37): ACP1 ADAM17 ADRA1B ADRB3 AKR1B10 AR BCHE CA3 CASP7 CDC25B CHRNA4 CMA1 DHCR7 DNPEP EPHX1 FABP1 GPR55 GRM2 HDAC8 HMGCR HMOX1 HSD11B1 MAOA MME NCOA1 NR3C1 PGF PLA2G1B PPARD PTPN2 PTPRF RXRA SHBG SRD5A1 TAS2R31 TGFB1 XPO1

Column: DataSheet2.docx-1-PTGS1
Caption: Click here for additional data file
Genes (38): ADORA2A ADRA2A CA5A CASP9 CDC25A CHRM2 CTRC CYP17A1 DCTPP1 DNM1 EPHX2 ESR2 FNTA GABRA2 GRM5 IL1B JUN KIF11 MPO NR1H2 NR1H3 OPRD1 PAOX PDE2A PLAU PPARA PPP1CA PRKACA RNPEP RORA RORC SERPINA6 SRD5A2 TMIGD3 TSPO TTR UGT2B7 VDR

Column: DataSheet2.docx-1-GABRA5
Caption: Click here for additional data file
Genes (38): ADORA2B ADRA1A AHR AKR1B1 CA5B CASP8 CHRM5 CHRNA2 CHRNA3 DPP9 DRD3 ESR1 GALR3 HCRTR1 HSP90AB1 IL6 KCNH2 MAP2 MAPK8 MIF NCOR2 NR3C2 PARP1 PGGT1B PIK3CG PLG PON1 PRKCA PRKDC PTGER3 PTGES PTGS2 PTK2B RPS6KA5 SLC6A4 SQLE TNFRSF1A TRPC3

Column: DataSheet2.docx-1-CXCR2
Caption: Click here for additional data file
Genes (38): ACHE ADH1C ALDH2 CA13 CASP3 CHRNA7 CTSB CTSK CTSL CTSS CYP11B2 CYP19A1 CYP51A1 DPP8 FAAH GABRA3 HCRTR2 HSD11B2 HTR7 ITGA2B LTA4H MAPK11 MEN1 MGLL NAAA P2RX7 PLA2G4A PTGER2 PTGER4 RASGRP3 SIGMAR1 SLC6A2 TACR2 TNF TNKS2 TRPC6 TRPM8 VEGFA

Column: DataSheet2.docx-1-MAPK10
Caption: Click here for additional data file
Genes (36): ADH7 ADRA2B ALDH3A1 ATP12A AURKA BCL2 CA9 CDC25C CDK2 CES1 CLK3 CNR1 CYP11B1 CYP3A4 DPP4 GABRA6 GRIA2 GRM4 HDAC10 HDAC2 HDAC6 HTR2A HTR6 MTNR1A MTNR1B NPC1L1 OPRM1 PDE10A PDE5A PGR PPARG PTGER1 PTPRC RPS6KA2 SCN9A VCP

Column: DataSheet2.docx-1-CA2
Caption: Click here for additional data file
Genes (34): ADH1A ADORA1 ADRA2C ADRB2 ALDH1A1 BAX CA1 CA14 CCNE2 CNR2 CTRB1 CYP2C9 FADS1 FDFT1 FUCA1 G6PD GABRA1 GBA1 HDAC11 HDAC3 HSD17B3 HSD17B7 HTR2B ICMT MAPK14 NR1I3 PDCD4 PDE3A PDE4D PLA2G10 SREBF2 STAT3 TLR9 TTL

Column: DataSheet2.docx-2-Hypothyroidism
Caption: Click here for additional data file
Genes (38): ABCC6 ACP5 ADA AIP AIRE AKT1 ALMS1 ALX4 APC APOE ARNT2 ARVCF ATP7B BAZ1B BCHE BCOR BMP4 BRAF BTNL2 BUB1 BUB1B BUB3 CACNA1C CDH23 CDON CEP57 CHD7 CLIP2 COL4A5 CTNS FUCA1 GLI2 LIFR MEN1 RFC2 SCN4A SIX3 XRCC4

Column: DataSheet2.docx-2-Hypothyroidism_1
Caption: Click here for additional data file
Genes (38): CTNNB1 DCAF17 DCLRE1C DDOST DEAF1 DISP1 DLL1 DMXL2 DNAH1 DUOX2 DUOXA2 EFEMP2 EIF2AK3 ELN ENPP1 EXOSC2 EXT2 EZH2 FAM111A FANCI FBLN5 FGF8 FGFR1 FLCN FLII FMR1 FOXE1 FOXH1 FOXI1 FOXP3 GCM2 LHX4 MCM8 NIN RERE SALL1 SHH WFS1

Column: DataSheet2.docx-2-Hypothyroidism_2
Caption: Click here for additional data file
Genes (36): CP GCH1 GNE GP1BB GPR161 GTF2I GTF2IRD1 HBB HESX1 HIRA HLA-DRB1 HNF1B HNF4A HPD HSD17B3 IGSF1 IL2RA IL2RG IL7R IQSEC2 IRX5 IYD JMJD1C KAT6B KATNIP KCNAB2 KCNJ10 KISS1R LEP LEPR LHX3 MT-ND6 RAI1 SAA1 SGPL1 WDR11

Column: DataSheet2.docx-2-Hypothyroidism_3
Caption: Click here for additional data file
Genes (37): GATA3 LRP4 MT-CO3 MT-ND5 NKX2-1 NKX2-5 NODAL NPHS1 NSD1 NSUN2 OTX2 PAX8 PCSK1 PHF21A PIEZO1 PIK3CA PMM2 POLG POLG2 POMC POU1F1 PPP1R15B PRDM16 PROKR2 PROP1 PTCH1 PTEN PTH PTH1R PTRH2 RAB40AL RAG1 RAG2 RRM2B SEMA3E TSHR UFD1

Column: DataSheet2.docx-2-Hyperthyroidism
Caption: Click here for additional data file
Genes (35): CRIPTO GATA1 GNAS LRBA MT-CO2 MT-ND4 RREB1 SKI SLC16A2 SLC25A4 SLC26A4 SLC30A10 SLC5A5 SOX3 SRY STAT1 STAT3 STEAP3 STUB1 SUFU TANGO2 TBL2 TBX1 TF TG TGIF1 THRA THRB TPO TRH TRHR TRIP13 TSHB TWNK UBR1

Column: DataSheet2.docx-2-Hyperthyroidism_1
Caption: Click here for additional data file
Genes (35): AKT1 ARVCF BTNL2 COMT GAS1 GLIS3 GNAS GP1BB HIRA HLA-DRB1 JMJD1C LIMK1 MSTO1 MT-CO1 MT-CO2 MT-CO3 MT-ND1 MT-ND4 MT-ND5 MT-ND6 PIK3CA POLG POLG2 PTEN ROBO1 RREB1 RRM2B SEC24C SLC25A4 SUGCT TBX1 THRB TSC2 TSHR TWNK

Column: DataSheet2.docx-2-Hyperthyroidism_2
Caption: Click here for additional data file
Genes (37): AQP1 ARID5B B3GNT2 CACNA1S CARTPT CAT COMT CTLA4 DACT1 DIO1 FCRL3 GABRD GC GLI3 GPX1 GSR IFIH1 IL6 IL6R LIG4 MLXIPL MTHFR PON1 PTGS2 PTPN22 RNASET2 SCD SEC24C SOD1 SOD2 THRA TNFRSF8 TNFSF8 TPO TSC1 UFD1 ZIC2
